Paper: PMC7449091
Source: Rummagene, which extracts columns of genes from supplementary tables. Genes are given as human symbols even where the study used another organism, and not in the table's order.

Column: 13018_2020_Article_1888.nxml--GENE
Caption: A total of **3**  Significant eQTL signals for SNP rs820218 from multiple human tissues based on the GTEx dataRECQL5SMIM6SAP30BPITGB4SMIM5
Genes (5): ERLN ITGB4 RECQL5 SAP30BP SMIM5
